Gene lists read by software from the paper's tables and supplementary files (Rummagene). Names were converted to human gene symbols, whatever the organism studied; row order is not kept.

Genes (317): ABHD6, ABR, ABTB3, ACP1, ADAMTS6, AHCTF1, AIG1, ALAD, ALDH9A1, ALG14, ALG5, ANK2, ANKRA2, ANKRD24, ANKRD44, AP1S3, API5, APPBP2, ARHGAP26, ARHGEF3, ARL5C, ARL6IP6, ART5, ASB2, ASH1L, ASPH, ATF5, ATF6, ATP11C, ATP2A2, ATP2C1, AXIN2, AXL, BAG4, BCAR3, BCL11B, BCL6, BET1L, BLK, BMAL1, BMP2K, BRMS1L, BTBD2, BTBD7, BTBD9, BTRC, C1GALT1C1, C1RL, CAPN7, CASP8, CAT, CCDC102A, CCDC125, CCDC59, CCN1, CCPG1, CCR7, CD28, CD6, CD84, CDC50A, CDKN1B, CDKN2C, CDR2, CKAP4, COCH, COPB2, COPS8, COQ10B, CORO2B, CPEB4, CRB3, CRELD2, CTDSPL2, CTLA4, CUL4A, CXCR3, CXCR4, DCTN1, DDOST, DEXI, DGKA, DHX15, DIP2B, DMPK, DNAJA2, DOCK2, DOCK4, DOCK5, DRG1, DTNB, DTX1, DUSP22, EDEM1, EDEM2, ERGIC2, ERO1B, EXOC5, EXOSC6, EZH1, FADS3, FANCF, FBXL18, FBXO3, FCGR2B, FEM1C, FLT3, FMOD, FMR1, FRY, FYN, FZD8, GATA1, GM2A, GOLGA2, GOLPH3L, GOLT1B, GOPC, GPR160, GRAMD2B, GRPR, GSN, H2BC12, HAVCR2, HECTD1, HMGB1, HRK, HSPA14, IFT88, IKZF5, INPP4B, IQSEC1, IRF2, IRF4, ITGA2B, ITGAX, ITGB5, ITGB7, KATNAL1, KCNIP3, KCNQ5, KRAS, KRIT1, KTN1, LANCL1, LANCL2, LAPTM4A, LCAT, LCP2, LDLRAD3, LEF1, LIN7C, LPP, LRRC28, LSP1, LYSMD3, LYST, MAP6, MAP7, MARVELD2, MBP, MCEE, MCPH1, MGAT2, MGST3, MINK1, MIS12, MOAP1, MORF4L2, MRPL33, MTAP, MYO1E, MYO9A, NAGLU, NAV1, NEK4, NFXL1, NLK, NPC1, NRP1, NT5E, OXR1, P2RX5, P2RX7, PAPOLA, PAX5, PDCL, PDE3A, PDGFA, PDIA6, PDIK1L, PGAP1, PGM2L1, PGM3, PIK3AP1, PIK3R1, PIM1, PIM2, PIP4P2, PLA2G12A, PLAC8, PLD1, PLEK, POMT2, PPA2, PPIB, PPM1A, PPM1D, PPP1R16A, PPP2CB, PPP2R5B, PRDX4, PRKCE, PRKCH, PRRC1, PSAT1, PSMD10, PSME4, PSTPIP2, PTP4A2, PTPN2, RAPGEF2, RASSF3, RB1, RBMX, RGL3, RIN2, RIN3, RIT1, RNF157, ROGDI, RORA, RPL3, RPN1, RUNX2, SACM1L, SALL1, SAMHD1, SBK1, SCMH1, SDF2L1, SDHD, SEC23B, SEL1L, SELENOT, SEMA4A, SFT2D3, SH2D3C, SH3GL2, SH3PXD2A, SKP1, SLC16A6, SLC17A5, SLC1A4, SLC25A16, SLC30A5, SLC30A9, SLC33A1, SLC39A8, SLC40A1, SLC44A1, SLC9A1, SLFN5, SNED1, SPCS1, SPCS2, SPCS3, SPTBN1, SRP72, SUCLG2, SUMO3, SYNJ1, SYVN1, TBC1D8, TBC1D9, TBL2, TCEAL8, TCF7, TCF7L2, TEC, TEX261, TFRC, TIA1, TMED2, TMEM39A, TMEM50B, TNFRSF13B, TNFRSF18, TOMM34, TOR1AIP2, TRAF3IP3, TRAM1, TRIM37, TRIM7, TUBGCP3, TXK, TXNDC11, TYROBP, UBR2, UNC50, USP1, USP34, VPS13D, VTI1B, WFS1, WIPI1, WTAP, XBP1, XCR1, XPO4, XYLT1, YIPF2, YIPF5, ZAP70, ZFP36L1, ZMYND15, ZSWIM6
Column: DataSheet_2.xlsx-Supp_Table_5-Unnamed_1; DataSheet_2.xlsx-Supp_Table_6-Unnamed_2; DataSheet_2.xlsx-Supp_Table_8-Unnamed_1
Caption: Click here for additional data file

Genes (173): ABHD6, ABR, ABTB3, ADAMTS6, AIG1, ALDH9A1, ALG14, ANK2, ANKRD44, AP1S3, APPBP2, ARHGAP26, ARHGEF3, ARL5C, ARL6IP6, ASB2, ASPH, ATF6, AXIN2, AXL, BCAR3, BCL6, BLK, BRMS1L, BTBD7, CAPN7, CASP8, CAT, CCDC102A, CCN1, CCPG1, CCR7, CD28, CD6, CDKN1B, CDKN2C, CKAP4, COCH, COPB2, COPS8, CPEB4, CRB3, CRELD2, CTLA4, CXCR3, CXCR4, DEXI, DGKA, DMPK, DOCK5, DTNB, DUSP22, EDEM1, ERO1B, EXOSC6, FADS3, FBXO3, FCGR2B, FEM1C, FLT3, FMOD, FMR1, FRY, FYN, GOPC, GPR160, GRAMD2B, H2BC12, HECTD1, HMGB1, INPP4B, IRF2, IRF4, ITGA2B, ITGAX, ITGB5, KATNAL1, KCNIP3, KCNQ5, LANCL1, LAPTM4A, LCAT, LCP2, LEF1, LIN7C, LPP, LSP1, LYSMD3, MAP7, MCPH1, MGAT2, MGST3, MIS12, MORF4L2, MYO1E, NEK4, NFXL1, NRP1, NT5E, OXR1, P2RX5, P2RX7, PDCL, PDE3A, PDGFA, PDIA6, PGAP1, PIK3R1, PIM1, PIP4P2, PLAC8, PLD1, PLEK, PPM1A, PRDX4, PRKCE, PRRC1, PSAT1, PSME4, PSTPIP2, PTP4A2, RASSF3, RGL3, RIN2, RIN3, RIT1, ROGDI, RORA, RPL3, RPN1, SALL1, SAMHD1, SBK1, SEC23B, SEL1L, SELENOT, SEMA4A, SH2D3C, SH3GL2, SH3PXD2A, SKP1, SLC16A6, SLC30A9, SLC40A1, SLC44A1, SLFN5, SNED1, SPCS2, SPCS3, SPTBN1, SRP72, SUMO3, SYNJ1, TBC1D9, TCF7L2, TEC, TFRC, TMEM39A, TMEM50B, TNFRSF13B, TNFRSF18, TRAM1, TRIM7, TXK, TXNDC11, UNC50, WIPI1, XBP1, XYLT1, YIPF5, ZAP70, ZFP36L1, ZMYND15
Column: DataSheet_2.xlsx-Supp_Table_9-Unnamed_2
Caption: Click here for additional data file

Paper: PMC8129569
